Paper: PMC11009239
Gene lists read by software from the paper's tables and supplementary files (Rummagene). Names were converted to human gene symbols, whatever the organism studied; row order is not kept.

Column: 41467_2024_47501_MOESM14_ESM.xlsx-Fig4C-name
Genes (20): ABHD10, BHMT, BUB1B, CEP43, CEP70, EHHADH, FAIM, ITGA2, MC3R, MREG, MRM1, NCOA3, NMBR, NSDHL, RGS3, SLC39A11, SLC6A2, UBXN11, UNC13B, ZBTB17
